Gene lists read by software from the paper's tables and supplementary files (Rummagene). Names were converted to human gene symbols, whatever the organism studied; row order is not kept.

Genes (16): CCL3 CDK2 CFTR CUL1 CXCL2 EPB41L3 HDAC2 ICAM1 IL6 LMO2 NFIA NLRP3 PARP1 STAT3 TAB2 TGFBR3
Column: fmed-07-00196.nxml--Gene
Caption: and highlight several of the miR-223 targets, which have been validated by luciferase assays (**Table 2**)  Overview of the validated target genes of miR-223NFI-ALMO2PARP-1IKKαCUL1TAB2NLRP3RhoBCFTRSTAT3CXCL2CCL3IL-6HDAC2Mef2cIGF-1RTGFBR3CDK2p53EPB41L3ICAM-1

Paper: PMC7249736
